Paper: PMC4730659
Source: Rummagene, which extracts columns of genes from supplementary tables. Genes are given as human symbols even where the study used another organism, and not in the table's order.

Column: 13148_2016_Article_178.nxml--Gene
Caption: from sequences up to 500 bp upstream of the transcription start sites (TSS) (Table **3**)  Localisation of the CpG sites in the genomeIGF1IGFBP1IGFBP2IGFBP3IGFBP4IGFBP7
Genes (6): IGF1, IGFBP1, IGFBP2, IGFBP3, IGFBP4, IGFBP7
